Paper: PMC11252002
Source: Rummagene, which extracts columns of genes from supplementary tables. Genes are given as human symbols even where the study used another organism, and not in the table's order.

Column: 41556_2024_1439_MOESM17_ESM.xlsx-Fig_3-Figure3a; 41556_2024_1439_MOESM24_ESM.xlsx-Extended_Data_Figure_3-Supplementary_Figure3d
Genes (16): AARS1, CARS1, DARS1, EPRS1, FARSA, FARSB, HARS1, IARS1, KARS1, LARS1, NARS1, RARS1, TARS1, VARS1, WARS1, YARS1

Column: 41556_2024_1439_MOESM20_ESM.xlsx-Fig_6-Figure6b
Genes (282): AARS1, ABCF1, ABHD10, ACAA2, ACADM, ACO1, ACTB, ACTR1A, ACY1, ADK, ADPRS, AHSA1, AIFM1, AIMP2, AKAP1, AKAP13, ALDH18A1, ALDH3A2, ANXA5, ANXA6, APPL1, ARFIP1, ARHGAP1, ARHGAP25, ARL3, ATAD1, ATP6V0D1, BCL2L13, BPNT2, CACYBP, CAP2, CCS, CCT3, CD109, CD2AP, CD81, CDC42, CDC42SE1, CDC73, CHORDC1, CHP1, CNN3, CPNE3, CPT2, CRYZ, CTNND1, CUL4B, CYP4A22, DARS2, DBT, DDAH2, DDI2, DDX21, DDX3X, DDX3Y, DEK, DLST, DNAJA1, DNAJB1, DNAJB4, DNAJB6, DNAJB9, DPF2, DPP9, DYNC1LI2, ECI2, EIF3B, ERLIN2, ESD, FAM114A1, FAM78B, FAT1, FDXR, FERMT2, FHL2, FKBP14, FKBP7, FNDC3B, FTSJ3, GALNS, GAR1, GATAD2B, GBA1, GBA3, GCLM, GGH, GLG1, GNPDA1, GOLGA2, GOLT1B, GOPC, GPD1L, GPR107, GSK3A, GSS, HADH, HADHA, HIBADH, HMGCL, HMGCS1, HP1BP3, HSDL2, HSP90AA1, HSP90AB1, HSPB1, HSPE1, HSPH1, HUWE1, ICAM1, IDH1, IDH2, IDH3B, ILK, INHBA, IQGAP1, IRGQ, IRS2, ISY1, ITGB1, ITGB6, ITPR3, JMJD6, KATNAL2, KCTD5, KIF13B, KRAS, LAMP1, LONP1, LPIN3, LPXN, LYPLAL1, MAD1L1, MAGEB2, MAGED1, MAP2K1, MBNL1, MEMO1, MPHOSPH10, MPST, MRPL19, MRPL21, MRPL3, MRPL39, MRPL41, MRPL45, MSN, MYO5A, NAGA, NDUFA10, NDUFV1, NEDD4, NEK9, NFKB2, NIPSNAP1, NIT1, NNT, NOC2L, NPC1, NPM3, NRBP1, NUBP1, NUDCD1, NUP133, NUP205, NXF1, OAT, OGDH, OPA1, OR56B4, P4HA1, PAPSS2, PARN, PCK2, PDIA5, PDXDC1, PFKP, PGM3, PIP4K2C, PLCG1, PMM2, PMVK, PNP, PPID, PRPS1, PRRC1, PSAT1, PSMA2, PSMD7, PTPN1, PTPN12, PYCR2, QDPR, QKI, RAB1B, RAB21, RAC1, RBM14, RBM26, RBM28, RBM3, RBM34, RBMS1, RBP4, RCC2, RMDN3, RPL10, RPL14, RPL28, RPS11, RRP8, SACS, SAMM50, SCLY, SEC13, SERPINB1, SERPINB6, SERPINH1, SGSH, SLC1A5, SLC31A1, SLC33A1, SLC3A2, SLC7A5, SMARCA5, SNAP23, SNRPD1, SNX2, SPG11, SRP54, SRSF10, SRXN1, STIM1, STK26, SUCLG1, SUGT1, SYNE2, TAX1BP1, TBCE, TDRKH, TES, TGM2, THBS1, TIGAR, TLN1, TMEM263, TMF1, TMX3, TOR1AIP1, TRIM2, TRIM26, TRIP4, TSFM, TSNAX, TSPAN14, TSPYL1, TSSK4, TTN, TUBA1C, TUBB2A, TXLNA, TXNDC5, TXNRD1, UAP1, UBLCP1, UBR4, UCK2, UGDH, USP16, VAPB, VAT1L, VCPIP1, VMP1, VNN2, VPS4B, VTN, WDR82, YTHDF3, YWHAZ, ZC3H11A, ZC3H7B, ZNF24, ZNF622

Column: 41556_2024_1439_MOESM20_ESM.xlsx-Fig_6-Unnamed_5
Genes (775): AAK1, ABCE1, ABHD11, ABHD14B, ABI1, ACADS, ACBD3, ACIN1, ACOT13, ACOT7, ACOT9, ACP1, ACTN1, ACTN4, ADAM9, ADD1, ADD3, ADNP, ADPGK, ADSL, ADSS2, AFAP1L2, AFG3L2, AIP, AK2, AK3, AK6, AKAP12, AKAP9, ALDH1A3, ANKS1A, ANP32A, ANP32B, ANP32E, ANXA1, ANXA4, ANXA7, AP2A1, AP2M1, AP3D1, APEX1, API5, APMAP, ARHGAP12, ARHGAP35, ARHGEF11, ARL6IP5, ARL8B, ARPC1B, ARPC2, ARPC5, ASH2L, ASPH, ATF6B, ATG3, ATOX1, ATP1B3, ATP2A2, ATP6V1F, ATP6V1H, ATXN2L, B2M, BABAM1, BAG3, BAG6, BANF1, BCAP29, BCAP31, BCAS2, BCCIP, BCKDHA, BCLAF1, BICD2, BIN1, BOLA2, BRIX1, BZW1, C1QBP, C1orf198, CALU, CAND1, CANX, CAPRIN1, CAPZB, CARHSP1, CARS1, CAST, CAT, CBR1, CBX3, CCAR1, CCAR2, CD276, CD44, CD47, CD59, CDC42EP4, CDV3, CEACAM1, CELF2, CEP41, CFL1, CFL2, CGREF1, CHAMP1, CHERP, CHTOP, CKAP4, CLPP, CLTA, CLTB, CLTC, CNOT12, CNOT4, CNP, CNPY2, COA7, COL11A1, COL19A1, COMMD3, COMT, COPA, COPB1, COPZ1, CORO1B, COTL1, COX20, COX4I1, COX5A, COX5B, COX7A2L, CPNE1, CPPED1, CPSF6, CPVL, CRTAP, CSK, CSNK2B, CSPG4, CSTF2, CTSB, CTTN, CYB5B, CYCS, CYP51A1, DBN1, DBNL, DCBLD2, DCTN1, DCTN3, DCUN1D1, DCXR, DDRGK1, DDX24, DDX27, DDX42, DDX47, DDX6, DENR, DHX9, DIAPH1, DIS3, DMTN, DNAJC7, DNM1L, DNMBP, DNPEP, DOHH, DOK1, DPM1, DPYSL3, DRG1, DTYMK, DUSP23, DYNC1H1, DYNLL1, DYNLRB1, EBNA1BP2, ECE1, ECM1, EDC4, EDF1, EEA1, EEF1B2, EEF1D, EEF1E1, EGLN1, EHBP1, EIF1AX, EIF2S2, EIF3A, EIF3E, EIF3J, EIF3K, EIF3L, EIF3M, EIF4B, EIF4E, EIF4H, EMILIN1, ENAH, ENO2, EPB41L3, EPHX1, EPN1, EPS8, ERC1, ERGIC2, ERGIC3, ERP29, ESF1, ETFA, EWSR1, EXOC7, FABP5, FAHD1, FAM50A, FCRLA, FERMT3, FGF1, FIP1L1, FIS1, FKBP1A, FKBP2, FKBP3, FKBP4, FKBP9, FTH1, FUS, FXR1, GALNT2, GCC2, GCDH, GDF15, GEMIN6, GET4, GFPT1, GFUS, GGCT, GIGYF2, GLOD4, GMFB, GMPS, GOLGA3, GOLIM4, GPC1, GRB2, GRIPAP1, GRN, GRPEL1, GSTK1, GTF2E2, GTF2I, GULP1, H1-4, H1-5, H3-3A, H4C1, HACD3, HAGH, HBS1L, HCLS1, HDAC2, HDGF, HIBCH, HINT1, HINT3, HK1, HK2, HM13, HMGB1, HMOX2, HNRNPA2B1, HNRNPF, HNRNPH1, HNRNPH3, HNRNPK, HNRNPL, HNRNPUL1, HPCAL1, HPRT1, HSPB8, HTATSF1, IARS2, IDE, IFT27, IGBP1, IGF1R, ILF3, ILKAP, INPP1, IPO5, IPO7, IRF2BPL, ISCU, ISOC2, ITGA2, ITGA4, ITGB3, ITGB8, KGD4, KHSRP, KIF16B, KIF5B, KLC2, KPNA3, KPNB1, KTN1, LAMA4, LAMB1, LAMTOR3, LAMTOR5, LARP4, LBR, LDHA, LGALS3, LGALS3BP, LGMN, LIMA1, LIMK1, LMAN2, LOXL3, LRPAP1, LRPPRC, LRRC59, LRRFIP1, LSM1, LSM14A, LSM3, LSM4, LSM6, LSM8, LTA4H, LYPLA2, M6PR, MACF1, MAN2B1, MAPK1, MAPRE3, MARCKS, ME1, MFAP1, MPZ, MRPL13, MRPL14, MRPL27, MRPL40, MRPL46, MRPL49, MRPS18B, MRPS25, MRPS31, MRTO4, MSI2, MSRA, MSRB3, MSTO1, MT-CO2, MTA2, MTIF2, MTPN, MTX2, MVP, MYH10, MYL6, MYOF, NAA15, NACA, NAGK, NAP1L1, NAPA, NCOA2, NDUFA13, NDUFA5, NDUFA6, NDUFA7, NDUFA8, NDUFA9, NDUFB3, NDUFS2, NDUFS3, NDUFS5, NDUFS8, NDUFV2, NECAP1, NEDD4L, NEDD8, NENF, NES, NEU1, NFS1, NFU1, NIBAN2, NMD3, NMT1, NONO, NOP56, NPM1, NPTN, NQO1, NQO2, NRP2, NSA2, NSFL1C, NT5DC2, NT5E, NUCB1, NUCB2, NUDC, NUDT21, NUDT9, NUFIP2, NUMA1, NUP214, NUP35, NUP37, NUP43, NUP62, NUTF2, OCIAD1, OS9, OSBP, OSBPL3, OSTC, OTUB1, OTUD7B, OXA1L, P4HB, PABPC4, PAFAH1B3, PALS1, PBDC1, PBXIP1, PC, PCM1, PCNP, PCYOX1, PDCD6, PDIA4, PEPD, PEX5, PFKM, PFN1, PGAM1, PGM1, PGRMC1, PHF6, PHPT1, PICALM, PIN1, PIR, PITHD1, PITPNA, PLAT, PLD3, PLEKHO2, PLIN3, PLS3, PNN, PNPT1, PODXL, POLR2C, PPA1, PPHLN1, PPIB, PPIC, PPP1R8, PPP2R1A, PPP2R2A, PPP3CA, PPP4R2, PPP5C, PPT1, PRAF2, PRDX5, PRDX6, PREP, PRKACA, PRKAR2A, PRKAR2B, PRKCSH, PRKDC, PRRC2A, PRRC2C, PSAP, PSIP1, PSMA1, PSMA7, PSMB2, PSMB5, PSMD1, PSMD10, PSMD12, PSMD2, PSMD3, PSMD6, PSME1, PSME2, PSMG1, PSPC1, PTGES3, PUF60, PURB, PYGL, RAB10, RAB13, RAB8B, RAD23B, RAE1, RANBP1, RAP1B, RAPH1, RASSF8, RBBP7, RBM10, RBM22, RBM25, RBM33, RBM39, RBM8A, RBMX, RBX1, RCN1, RCN2, RDX, RFK, RGS10, RING1, RNF181, ROCK2, RPA1, RPA3, RPAP3, RPL10A, RPL13, RPL17, RPL19, RPL23A, RPL26, RPL27, RPL29, RPL30, RPL32, RPL34, RPL35, RPL35A, RPL37A, RPL5, RPL7A, RPLP1, RPLP2, RPS15A, RPS16, RPS19, RPS20, RPS21, RPS24, RPS3, RRS1, RTF1, RTN4, S100A1, S100A10, S100A11, S100A16, S100A6, SAE1, SAFB, SAR1A, SAR1B, SARNP, SART1, SASH1, SCARB2, SCO1, SCP2, SCPEP1, SCRN1, SCRN3, SDF4, SDHA, SEC11C, SEC24C, SEC24D, SERPINA3, SERPINE2, SET, SF1, SF3A1, SF3B1, SF3B2, SF3B3, SF3B4, SFXN1, SFXN3, SGTA, SGTB, SH3BGRL, SH3BGRL3, SH3KBP1, SHMT1, SIL1, SKP1, SLC25A11, SLC25A13, SLC39A7, SLC4A1AP, SLC5A3, SLIRP, SMAP1, SMARCC2, SMARCE1, SNCA, SNRNP200, SNRNP40, SNRPA, SNRPA1, SNRPD2, SNRPD3, SNRPF, SNTB1, SNX1, SNX12, SNX3, SNX5, SNX6, SOAT1, SON, SORBS2, SPAG7, SPATS2, SPATS2L, SPCS1, SPCS2, SPCS3, SPRY4, SPTAN1, SPTBN1, SRI, SRP68, SRPRB, SRRM1, SRRM2, SRSF2, SRSF3, SRSF5, SRSF6, SRSF9, SSR1, STAM, STAM2, STAMBP, STK10, STK24, STK4, STRAP, STRN, STT3B, STUB1, SUMF2, SUN2, SUPT16H, SURF4, SYAP1, SYNCRIP, TAB1, TAGLN2, TARDBP, TARS1, TBC1D15, TBCA, TECR, TFCP2, TFG, TFRC, THBS2, TIMCC, TJP1, TMED2, TMED4, TMED5, TMED9, TMEM41B, TMOD3, TMPO, TMX1, TNPO1, TOLLIP, TOM1, TOP1, TP53BP1, TPD52, TPD52L1, TPD52L2, TPI1, TPM1, TPM3, TPMT, TPR, TRAF1, TRAP1, TRIOBP, TRIP11, TRIP6, TRMT112, TSG101, TSLIG3A, TSLIG3B, TTLL12, TWF1, TXNDC12, TXNDC17, U2AF2, UACA, UBA2, UBA3, UBAP2L, UBE2D3, UBE2G2, UBE2H, UBE2I, UBE2L3, UBE2N, UBE2V1, UBE2V2, UBE3C, UBL4A, UBQLN1, UBTF, UBXN1, UBXN6, UBXN7, UCHL1, UCHL3, UFC1, UFL1, UFM1, UROD, USO1, USP11, UTP3, UTRN, UTS2, VASP, VAT1, VBP1, VCL, VPS29, VPS35, VPS37A, VTA1, WBP11, WDFY1, WDR44, WDR74, XRCC1, YBX1, YBX3, YEATS4, YIPF5, YLPM1, YWHAB, YWHAE, YWHAG, YWHAH, YWHAQ, YY1, ZC3H14, ZC3H18, ZC3HAV1, ZFYVE19, ZKSCAN1, ZNF326, ZNF787, ZYX

Column: 41556_2024_1439_MOESM20_ESM.xlsx-Fig_6-Unnamed_6
Genes (84): ABHD10, ACAA2, ACO1, ACY1, AIFM1, AIMP2, AKAP1, ALDH18A1, ALDH3A2, BCL2L13, BPNT2, CACYBP, CD109, CD81, CDC42, CDC73, CPNE3, CRYZ, DBT, DDAH2, DLST, DYNC1LI2, ERLIN2, FAM78B, FAT1, FDXR, GOLT1B, GPD1L, HADH, HADHA, HMGCL, HSPE1, HSPH1, ICAM1, IDH3B, KCTD5, KIF13B, KRAS, LONP1, MRPL21, MRPL3, NNT, NPC1, NPM3, OAT, PAPSS2, PFKP, PGM3, PIP4K2C, PMVK, PNP, PRPS1, PRRC1, PSAT1, PSMA2, PSMD7, PYCR2, QDPR, RAC1, RBM3, RPS11, SCLY, SEC13, SLC1A5, SLC31A1, SLC33A1, SLC7A5, SNRPD1, SRXN1, TGM2, TMEM263, TMX3, TRIM2, TSFM, TSPAN14, TTN, TXNRD1, UAP1, UCK2, UGDH, VAPB, VAT1L, VNN2, ZC3H11A

Column: 41556_2024_1439_MOESM20_ESM.xlsx-Fig_6-Unnamed_7
Genes (18): ACTR2, AKT3, ANKRD44, ARPC3, CALD1, DNAJC10, EIF4E2, GOLGA4, GPD1, MAP2, MAPRE2, PEBP1, SCFD1, SMARCC1, SPP1, TNC, UGP2, XRCC5

Column: 41556_2024_1439_MOESM20_ESM.xlsx-Fig_6-Unnamed_8
Genes (28): ARFGAP1, ARHGDIA, ATAD3A, CYB5R3, DNM2, EDC3, EEF2, FKBP8, GPX7, GTPBP1, MAP2K3, MMP24, MRPL55, PCYT2, PHGDH, PLEC, PLOD3, POLDIP2, PPIF, PPM1F, PYCR1, RPL18A, RRBP1, SH3GL1, SHC1, SLC25A1, SQSTM1, SRM

Column: 41556_2024_1439_MOESM20_ESM.xlsx-Fig_6-Figure6f
Genes (22): ABHD10, ALDH18A1, BCL2L13, CDC42, CRYZ, DBT, DYNC1LI2, FDXR, GOLT1B, HADH, HMGCL, KIF13B, LONP1, NNT, PMVK, PSAT1, QDPR, SLC31A1, SLC33A1, SLC7A5, TRIM2, TXNRD1

Column: 41556_2024_1439_MOESM20_ESM.xlsx-Fig_6-Figure6h; 41556_2024_1439_MOESM20_ESM.xlsx-Fig_6-Unnamed_31; 41556_2024_1439_MOESM27_ESM.xlsx-Extended_Data_Figure_6-Supplementary_Figure6e; 41556_2024_1439_MOESM27_ESM.xlsx-Extended_Data_Figure_6-Supplementary_Figure6f
Genes (5): GOLT1B, HADH, KIF13B, QDPR, SLC7A5

Column: 41556_2024_1439_MOESM24_ESM.xlsx-Extended_Data_Figure_3-Supplementary_Figure3a
Genes (50): EEF1A1, EEF1A2, EEF1B2, EEF1D, EEF1E1, EEF1G, EEF2, EIF1, EIF1AX, EIF2A, EIF2B2, EIF2B3, EIF2B4, EIF2B5, EIF2D, EIF2S1, EIF2S2, EIF2S3, EIF3A, EIF3B, EIF3C, EIF3D, EIF3E, EIF3F, EIF3G, EIF3H, EIF3I, EIF3J, EIF3K, EIF3L, EIF3M, EIF4A1, EIF4A2, EIF4A3, EIF4B, EIF4E, EIF4E2, EIF4G1, EIF4G2, EIF4H, EIF5, EIF5A, EIF5B, EIF6, ELOF1, GFM1, NELFB, NELFE, TSFM, TUFM

Column: 41556_2024_1439_MOESM27_ESM.xlsx-Extended_Data_Figure_6-Supplementary_Figure6a
Genes (322): AARS1, ABCF1, ABHD10, ACAA2, ACADM, ACO1, ACOT1, ACTB, ACTR1A, ACY1, ADK, ADPRS, AHSA1, AIFM1, AIMP2, AKAP1, AKAP13, ALDH18A1, ALDH3A2, ANXA5, ANXA6, APPL1, ARFGAP1, ARFIP1, ARHGAP1, ARHGAP25, ARHGDIA, ARL3, ATAD1, ATAD3A, ATP6V0D1, BCL2L13, BPNT2, CACYBP, CAP2, CCS, CCT3, CD109, CD2AP, CD81, CDC42, CDC42SE1, CDC73, CDK11A, CHORDC1, CNN3, CPNE3, CPT2, CRYZ, CTNND1, CUL4B, CYB5R3, CYP4A22, DARS2, DDAH2, DDI2, DDX19A, DDX21, DDX3X, DDX3Y, DEK, DLST, DNAJA1, DNAJB1, DNAJB4, DNAJB6, DNAJB9, DNM2, DPF2, DPP9, DYNC1LI2, ECI2, EDC3, EEF1A1, EEF2, EIF3B, ERLIN2, ESD, FAM114A1, FAM78B, FAT1, FDXR, FERMT2, FHL2, FKBP14, FKBP7, FKBP8, FNDC3B, FTSJ3, GALNS, GAR1, GAS7, GATAD2B, GBA1, GBA3, GCLM, GGH, GLG1, GNPDA1, GOLGA2, GOLT1B, GOPC, GPD1L, GPR107, GPX7, GSK3A, GSS, GTPBP1, HADH, HADHA, HDHD5, HIBADH, HMGCL, HMGCS1, HP1BP3, HSDL2, HSP90AA1, HSP90AB1, HSPA1B, HSPA6, HSPB1, HSPE1, HSPH1, HUWE1, ICAM1, IDH1, IDH2, IDH3B, ILK, INHBA, IQGAP1, IRGQ, IRS2, ISY1, ITGB1, ITGB6, ITPR3, JMJD6, KATNAL2, KCTD5, KIF13B, KRAS, LAMP1, LONP1, LPIN3, LPXN, LYPLAL1, MAD1L1, MAGEB2, MAGED1, MAP2K1, MAP2K3, MBNL1, MEMO1, MMP24, MPHOSPH10, MPST, MRPL19, MRPL3, MRPL39, MRPL41, MRPL45, MRPL55, MSN, MYO5A, NAGA, NDUFA10, NDUFV1, NEDD4, NEK9, NFKB2, NIPSNAP1, NIT1, NNT, NOC2L, NPC1, NPM3, NRBP1, NUBP1, NUDCD1, NUP133, NUP205, NXF1, OAT, OGDH, OPA1, OR56B4, P3H1, P4HA1, PAPSS2, PARN, PCK2, PCYT2, PDIA5, PDXDC1, PFKP, PGM3, PHGDH, PIP4K2C, PLCG1, PLEC, PLOD3, PMM2, PMVK, PNP, POLDIP2, PPID, PPIF, PPM1F, PRPS1, PRRC1, PSAT1, PSMA2, PSMD7, PTPN1, PTPN12, PYCR1, PYCR2, QDPR, QKI, RAB1B, RAB21, RAC1, RBM14, RBM26, RBM28, RBM3, RBM34, RBMS1, RBP4, RCC2, RMDN3, RPL10, RPL18A, RPL28, RPS11, RRBP1, RRP8, RTF2, SACS, SAMM50, SCLY, SCN11A, SEC13, SERPINB1, SERPINB6, SERPINH1, SGSH, SH3GL1, SHC1, SLC1A5, SLC25A1, SLC31A1, SLC33A1, SLC3A2, SLC7A5, SMARCA5, SNAP23, SNRPD1, SNX2, SPG11, SQSTM1, SRM, SRP54, SRSF10, SRXN1, STIM1, STK26, SUCLG1, SUGT1, SYNE2, TAX1BP1, TBCE, TDRKH, TES, TGM2, THBS1, THOP1, TIGAR, TKFC, TLN1, TMEM263, TMF1, TMX3, TOMM70, TOR1AIP1, TOX4, TRIM2, TRIM26, TRIP4, TSFM, TSNAX, TSPAN14, TSPYL1, TSSK4, TTN, TUBA1C, TUBB2A, TXLNA, TXNDC5, TXNRD1, UAP1, UBLCP1, UBR4, UCK2, UFD1, UGDH, USP16, VAPB, VAT1L, VCPIP1, VMP1, VNN2, VPS4B, VTN, WDR82, YTHDF3, YWHAZ, ZC3H11A, ZC3H7B, ZNF24, ZNF622

Column: 41556_2024_1439_MOESM27_ESM.xlsx-Extended_Data_Figure_6-Unnamed_2
Genes (858): AAK1, ABCE1, ABHD11, ABHD14B, ABI1, ACADS, ACBD3, ACIN1, ACOT13, ACOT7, ACOT9, ACP1, ACTA1, ACTN1, ACTN4, ACTR2, ADAM9, ADD1, ADD3, ADGRG6, ADNP, ADPGK, ADSL, ADSS2, AFAP1L2, AFG3L2, AIP, AK2, AK3, AK6, AKAP12, AKAP9, AKT3, ALDH1A3, ANKRD44, ANKS1A, ANP32A, ANP32B, ANP32E, ANXA1, ANXA4, ANXA7, AP1B1, AP2A1, AP2M1, AP3D1, APEX1, API5, APMAP, ARF1, ARHGAP12, ARHGAP35, ARHGEF11, ARL6IP5, ARL8B, ARPC1B, ARPC2, ARPC3, ARPC5, ASH2L, ASPH, ATF6B, ATG3, ATOX1, ATP1B3, ATP2A2, ATP5F1A, ATP5F1B, ATP5PB, ATP5PD, ATP5PO, ATP6V1F, ATP6V1H, ATXN2L, B2M, BABAM1, BAG3, BAG6, BANF1, BCAP29, BCAP31, BCAS2, BCCIP, BCKDHA, BCLAF1, BICD2, BIN1, BOLA2, BRIX1, BZW1, C1QBP, C1orf198, CALD1, CALU, CAND1, CANX, CAPRIN1, CAPZB, CARHSP1, CARS1, CAST, CAT, CBR1, CBX3, CCAR1, CCAR2, CD276, CD44, CD47, CD59, CDC42EP4, CDV3, CEACAM1, CELF2, CEP41, CFL1, CFL2, CGREF1, CHAMP1, CHCHD2, CHERP, CHTOP, CIAO2B, CKAP4, CLPP, CLTA, CLTB, CLTC, CNOT12, CNOT4, CNP, CNPY2, COA7, COL11A1, COL19A1, COMMD3, COMT, COPA, COPB1, COPE, COPZ1, CORO1B, COTL1, COX20, COX4I1, COX5A, COX5B, COX7A2L, CPNE1, CPPED1, CPSF6, CPVL, CRIP2, CRTAP, CSK, CSNK2B, CSPG4, CSTF2, CTSB, CTSZ, CTTN, CYB5B, CYCS, CYP51A1, DBN1, DBNL, DCBLD2, DCTN1, DCTN3, DCUN1D1, DCXR, DDRGK1, DDT, DDX24, DDX27, DDX42, DDX47, DDX6, DENR, DHX9, DIAPH1, DIS3, DMTN, DNAJC10, DNAJC7, DNM1L, DNMBP, DNPEP, DOHH, DOK1, DPM1, DPYSL3, DRG1, DTYMK, DUSP23, DYNC1H1, DYNLL1, DYNLRB1, EBNA1BP2, ECE1, ECM1, EDC4, EDF1, EEA1, EEF1B2, EEF1D, EEF1E1, EEF1G, EGLN1, EHBP1, EIF1AX, EIF2S2, EIF3A, EIF3E, EIF3J, EIF3K, EIF3L, EIF3M, EIF4B, EIF4E, EIF4E2, EIF4H, EIPR1, ELOB, EMILIN1, ENAH, ENO2, EPB41L3, EPHX1, EPN1, EPS8, ERC1, ERGIC2, ERGIC3, ERO1A, ERP29, ESF1, ETFA, EWSR1, EXOC7, FABP5, FAHD1, FAM50A, FCRLA, FERMT3, FGF1, FIP1L1, FIS1, FKBP1A, FKBP2, FKBP3, FKBP4, FKBP9, FOSL1, FTH1, FUS, FXR1, GAA, GALNT2, GCC2, GCDH, GDF15, GEMIN6, GET4, GFER, GFPT1, GFUS, GGCT, GIGYF2, GLOD4, GMFB, GMPS, GOLGA3, GOLGA4, GOLIM4, GPC1, GPD1, GRB2, GRIPAP1, GRN, GRPEL1, GSTK1, GSTM1, GTF2E2, GTF2I, GULP1, H1-2, H1-4, H1-5, H2AC14, H2AZ2, H2BC14, H2BC21, H3-3A, H4C1, HACD3, HAGH, HBS1L, HCLS1, HDAC2, HDGF, HDGFL2, HIBCH, HINT1, HINT3, HK1, HK2, HM13, HMGB1, HMOX2, HNRNPA1, HNRNPA2B1, HNRNPF, HNRNPH1, HNRNPH3, HNRNPK, HNRNPL, HNRNPUL1, HPCAL1, HPRT1, HSPB8, HTATSF1, IARS2, IDE, IFT27, IGBP1, IGF1R, ILF3, ILKAP, INPP1, IPO5, IPO7, IRF2BPL, ISCU, ISOC2, ITGA2, ITGA4, ITGB3, ITGB8, ITPRID2, JPT1, KGD4, KHSRP, KIF16B, KIF5B, KLC2, KPNA3, KPNB1, KTN1, LAMA4, LAMB1, LAMTOR3, LAMTOR5, LARP4, LBR, LDHA, LGALS1, LGALS3, LGALS3BP, LGMN, LIMA1, LIMK1, LMAN2, LOXL3, LRPAP1, LRPPRC, LRRC59, LRRFIP1, LSM1, LSM14A, LSM3, LSM4, LSM6, LSM8, LTA4H, LYPLA2, M6PR, MACF1, MAN2B1, MAP2, MAPK1, MAPRE2, MAPRE3, MARCKS, MCAM, ME1, MESD, MFAP1, MIA2, MPZ, MRPL12, MRPL13, MRPL14, MRPL27, MRPL40, MRPL46, MRPL49, MRPS18B, MRPS25, MRPS31, MRTO4, MSI2, MSRA, MSRB3, MSTO1, MT-CO2, MTA2, MTIF2, MTPN, MTX2, MVP, MYH10, MYL1, MYL12A, MYL6, MYOF, NAA15, NACA, NAGK, NAP1L1, NAPA, NAXE, NCOA2, NDUFA13, NDUFA5, NDUFA6, NDUFA7, NDUFA8, NDUFA9, NDUFB3, NDUFS2, NDUFS3, NDUFS5, NDUFS8, NDUFV2, NECAP1, NEDD4L, NEDD8, NENF, NES, NEU1, NFS1, NFU1, NHP2, NIBAN2, NMD3, NMT1, NONO, NOP56, NPEPPS, NPM1, NPTN, NQO1, NQO2, NRP2, NSA2, NSFL1C, NT5DC2, NT5E, NUCB1, NUCB2, NUDC, NUDT21, NUDT9, NUFIP2, NUMA1, NUP214, NUP35, NUP37, NUP43, NUP62, NUTF2, OCIAD1, OS9, OSBP, OSBPL3, OSTC, OTUB1, OTUD7B, OXA1L, P4HB, PABPC4, PAFAH1B3, PALS1, PBDC1, PBXIP1, PC, PCM1, PCNP, PCYOX1, PDCD6, PDIA4, PEA15, PEBP1, PEPD, PEX5, PFKM, PFN1, PGAM1, PGLS, PGM1, PGRMC1, PHF6, PHPT1, PICALM, PIN1, PIR, PITHD1, PITPNA, PLAT, PLD3, PLEKHO2, PLIN3, PLS3, PNN, PNPT1, PODXL, POLR2C, PPA1, PPHLN1, PPIB, PPIC, PPP1R8, PPP2R1A, PPP2R2A, PPP3CA, PPP4R2, PPP5C, PPT1, PRAF2, PRDX5, PRDX6, PREP, PRKACA, PRKAR2A, PRKAR2B, PRKCSH, PRKDC, PRRC2A, PRRC2C, PSAP, PSIP1, PSMA1, PSMA7, PSMB2, PSMB5, PSMD1, PSMD10, PSMD12, PSMD2, PSMD3, PSMD6, PSME1, PSME2, PSMG1, PSPC1, PTGES3, PUF60, PURB, PYGL, RAB10, RAB11B, RAB13, RAB8B, RAD23B, RAE1, RANBP1, RAP1B, RAPH1, RASSF8, RBBP7, RBM10, RBM22, RBM25, RBM33, RBM39, RBM8A, RBMX, RBX1, RCN1, RCN2, RDX, RFK, RGS10, RIDA, RING1, RNF181, ROCK2, RPA1, RPA3, RPAP3, RPL10A, RPL13, RPL17, RPL19, RPL23A, RPL26, RPL27, RPL29, RPL30, RPL32, RPL34, RPL35, RPL35A, RPL36, RPL37A, RPL5, RPL7A, RPLP1, RPLP2, RPS10, RPS15A, RPS16, RPS19, RPS20, RPS21, RPS24, RPS26, RPS27A, RPS28, RPS3, RRS1, RTF1, RTN4, RTRAF, S100A1, S100A10, S100A11, S100A16, S100A6, SAE1, SAFB, SAR1A, SAR1B, SARNP, SART1, SASH1, SCARB2, SCFD1, SCO1, SCP2, SCPEP1, SCRN1, SCRN3, SDF4, SDHA, SEC11C, SEC24C, SEC24D, SEC61A1, SELENOO, SERPINA3, SERPINE2, SET, SF1, SF3A1, SF3B1, SF3B2, SF3B3, SF3B4, SFXN1, SFXN3, SGTA, SGTB, SH3BGRL, SH3BGRL3, SH3KBP1, SHMT1, SIL1, SKP1, SLC25A11, SLC25A13, SLC39A7, SLC4A1AP, SLC5A3, SLIRP, SMAP1, SMARCC1, SMARCC2, SMARCE1, SNCA, SNRNP200, SNRNP40, SNRPA, SNRPA1, SNRPD2, SNRPD3, SNRPF, SNRPG, SNRPN, SNTB1, SNU13, SNX1, SNX12, SNX3, SNX5, SNX6, SOAT1, SON, SORBS2, SORBS3, SOX10, SPAG7, SPATS2, SPATS2L, SPCS1, SPCS2, SPCS3, SPOUT1, SPP1, SPRY4, SPTAN1, SPTBN1, SRI, SRP68, SRPRB, SRRM1, SRRM2, SRSF2, SRSF3, SRSF5, SRSF6, SRSF9, SSR1, ST13, STAM, STAM2, STAMBP, STK10, STK24, STK4, STRAP, STRN, STT3B, STUB1, SULT1A1, SUMF2, SUMO2, SUN2, SUPT16H, SURF4, SYAP1, SYNCRIP, TAB1, TAGLN2, TARDBP, TARS1, TBC1D15, TBCA, TECR, TFCP2, TFG, TFRC, THBS2, TIMCC, TJP1, TMED2, TMED4, TMED5, TMED9, TMEM109, TMEM41B, TMOD3, TMPO, TMX1, TNC, TNPO1, TOLLIP, TOM1, TOP1, TP53BP1, TPD52, TPD52L1, TPD52L2, TPI1, TPM1, TPM3, TPMT, TPR, TRAF1, TRAP1, TRIOBP, TRIP11, TRIP6, TRMT112, TSG101, TSLIG3A, TSLIG3B, TTLL12, TWF1, TXNDC12, TXNDC17, U2AF2, UACA, UBA2, UBA3, UBAP2L, UBE2D3, UBE2G2, UBE2H, UBE2I, UBE2L3, UBE2N, UBE2V1, UBE2V2, UBE3C, UBL4A, UBQLN1, UBTF, UBXN1, UBXN6, UBXN7, UCHL1, UCHL3, UFC1, UFL1, UFM1, UGP2, UROD, USO1, USP11, UTP3, UTRN, UTS2, VASP, VAT1, VBP1, VCL, VPS29, VPS35, VPS37A, VTA1, WBP11, WDFY1, WDR44, WDR74, XRCC1, XRCC5, YBX1, YBX3, YEATS4, YIPF5, YLPM1, YWHAB, YWHAE, YWHAG, YWHAH, YWHAQ, YY1, ZC3H14, ZC3H18, ZC3H4, ZC3HAV1, ZFYVE19, ZKSCAN1, ZNF326, ZNF787, ZYX

Column: 41556_2024_1439_MOESM27_ESM.xlsx-Extended_Data_Figure_6-Supplementary_Figure6c
Genes (17): AARS1, CARS1, DARS1, DARS2, EPRS1, FARSA, FARSB, HARS1, IARS1, IARS2, KARS1, LARS1, NARS1, RARS1, TARS1, WARS1, YARS1

Column: 41556_2024_1439_MOESM27_ESM.xlsx-Extended_Data_Figure_6-Supplementary_Figure6d
Genes (717): ABCA2, ABCD1, ABHD4, ABTB1, ACD, ACVRL1, ADA, ADAM11, ADAM15, ADAMTS15, ADAMTS17, ADAMTS7, ADISSP, ADM2, ADORA1, ADRA2C, AGTRAP, AJM1, AKT2, ALDOA, ALPL, ALYREF, AMER1, ANGPTL1, ANKRD13B, ANKRD9, ANKS6, AP1B1, APOA1, ARAF, ARFGAP1, ARHGDIA, ARHGEF1, ARHGEF19, ARHGEF4, ARL4D, ARRDC4, ARSA, ASCC2, ASF1B, ASPNAT, ATAD3A, ATAD3B, ATCAY, ATF5, ATG2A, ATOSB, ATP13A1, ATP13A2, ATP2A3, ATRAID, AURKB, AVPI1, B3GAT1, B3GNT9, B4GALNT1, B4GALT1, BAD, BAIAP2L2, BAK1, BBLN, BCAR1, BLVRB, BOK, BOP1, BRAT1, BTBD2, C12orf76, C19orf25, C1QL4, C1orf159, C4orf46, CACNA1G, CACNB3, CALHM2, CAPN10, CAPN15, CARD10, CARD19, CARMIL2, CASTOR1, CASTOR2, CASZ1, CBX2, CC2D1B, CCDC124, CCDC85B, CCDC86, CCDC88C, CCDC9, CCM2, CCND3, CCNF, CD151, CDC20, CDC42BPB, CDC42EP5, CDC6, CDCA4, CDCA5, CDCA8, CDH15, CDIPT, CDK5R2, CDT1, CEBPA, CEMIP, CEND1, CENPM, CENPT, CEP170B, CERCAM, CERS1, CFAP410, CHADL, CHCHD10, CHST12, CHST14, CHST2, CHTF18, CISD3, CISH, CKB, CLCF1, CLN6, CLUH, COL18A1, COL5A3, COPE, CORO1A, COX6B2, CPSF4, CPTP, CRIP2, CRMP1, CRTC3, CTDSP1, CTDSP2, CTDSPL, CTLA4, CTNS, CTSD, CX3CL1, CYB5R3, CYBA, CYBC1, CYP2S1, DCAF15, DCHS1, DEDD2, DENND4B, DGCR6L, DHRS2, DHX34, DISP2, DLK2, DNM2, DOC2B, DOK4, DOLPP1, DPF1, DPH2, DPM2, DPM3, DPP7, DPYSL4, DTX2, DUSP2, DUSP9, DVL1, DVL2, DVL3, E2F1, E2F2, E2F4, EDC3, EEF2, EFEMP2, EFNA1, EFNB1, EGFL7, ELOB, EMID1, EMILIN3, EN2, ENTREP3, EPHA4, EPHB4, EPOP, EPS8L3, ERF, ERFE, ESYT1, ETNK2, ETV2, EVA1B, EVC, FAAP100, FAM167A, FAM174C, FAM234A, FAM89B, FANCE, FAU, FBLIM1, FBRSL1, FBXL18, FBXL19, FBXO44, FBXO6, FBXW5, FCGRT, FGD1, FGFR3, FGFR4, FKBP8, FLOT2, FLYWCH2, FMNL1, FNDC4, FOSL1, FOXO6, FOXRED2, FRMD8, FRS3, FSTL3, FTL, FURIN, FUT2, FZD5, FZD8, FZR1, GAA, GADD45B, GAL3ST4, GALE, GALK1, GALNT16, GAS2L1, GFER, GINS4, GIPC3, GLIS2, GLMP, GLTP, GMIP, GNA11, GNB1L, GNG4, GPAA1, GPR3, GPR75, GPSM1, GPX7, GRAMD1A, GRK2, GSTP1, GTF3C5, GTPBP1, H2AX, H6PD, HAPLN3, HCFC1, HCN2, HCN3, HES4, HGH1, HIC1, HPD, HRAS, HROB, HSPA12B, HSPG2, HYAL2, HYAL3, IFITM2, IFITM3, IFRD2, IGDCC3, IGFBP2, IGSF9B, IL17B, IL22RA1, INAFM1, INAVA, INPP5E, IRAK1, ISLR, ISM2, JAG2, JMJD4, JOSD2, JPT2, KCNG1, KCNIP3, KCNK5, KCNK6, KCNS3, KIF18B, KLHL21, KLHL25, KRABD3, KREMEN2, L1CAM, LAMC3, LARGE2, LGALS1, LIMD2, LIPE, LMF2, LMNA, LMTK1, LOXL1, LOXL2, LRCH4, LRFN1, LRFN3, LRFN4, LRP3, LRRC3, LTBP4, LY6E, LYNX1, MAFG, MAG, MAGEH1, MANBAL, MANEAL, MAP1S, MAP2K3, MAP3K11, MAP3K3, MAPK11, MAPK12, MAPK7, MAPK8IP1, MAPK8IP2, MAPK8IP3, MAPKAPK3, MARVELD1, MAVS, MAZ, MBD3, MBD6, MCM2, MCM5, MCOLN1, MCRIP1, MCRIP2, MDC1, MDK, MED16, MED22, MED26, METRN, MGAT5B, MGLL, MIB2, MICAL1, MKNK2, MLPH, MLXIP, MMP24, MPP2, MREG, MRPL12, MRPL37, MRPL55, MRPL9, MRPS12, MRPS2, MSX1, MUC12, MYADM, MYBBP1A, MYBL2, MYL9, MYRF, MZT2A, NAA38, NAA80, NACC1, NAGS, NATD1, NBL1, NCKAP5L, NCLN, NCOR2, NDUFA11, NDUFB7, NDUFS7, NECAB2, NECAB3, NEURL1B, NHERF1, NHP2, NHSL3, NINJ1, NKAIN1, NKD2, NKX2-5, NLE1, NLRX1, NME4, NOL6, NOS3, NOTCH1, NR1H2, NR4A1, NRTN, NT5M, NTRK1, NUBP2, NUDT22, NUDT8, NYNRIN, OAF, OGFOD3, ORAI2, ORC6, OSR1, OXLD1, PAEP, PAK4, PALD1, PAQR4, PAXX, PCNX3, PCOLCE, PCYT2, PDK2, PEA15, PHETA1, PHGDH, PIAS4, PIGZ, PIM3, PIMREG, PITPNM1, PITPNM3, PITX1, PLD6, PLEC, PLEKHA1, PLEKHA4, PLEKHM1, PLEKHN1, PLK1, PLK3, PLOD3, PLP2, PLPPR2, PLXNA3, PLXNB3, PML, PNPLA6, POFUT2, POLD1, POLDIP2, POLE3, POLR2E, POLR2J, POM121, POMGNT2, POP7, PPFIA3, PPIF, PPM1F, PPP1R12C, PPP1R15A, PPP1R35, PPP6R1, PREB, PRELID1, PRMT2IP, PRR14, PRR5L, PRRX2, PRX, PRXL2B, PSKH1, PTBP1, PTDSS2, PTGDR2, PTGES, PTK7, PTP4A3, PTPN23, PUSL1, PWWP2B, PYCR1, QSOX1, RAB11FIP5, RAB34, RAB38, RAB3IL1, RABAC1, RAC3, RAD51, RAD9A, RARG, RASL10B, RASSF4, RASSF7, RAVER1, RECQL4, REEP2, REEP4, RELT, RHBDD3, RHBDF2, RHOC, RHOG, RIMS4, RIN1, RIPOR1, RITA1, RNASEH2C, RNF123, RNF167, RNPEPL1, RPL18A, RPL36, RPS19BP1, RPS2, RPS28, RPS5, RPS6KB2, RPS9, RPUSD1, RRAS, RRBP1, RTL8A, RTL8C, RTN4R, RUSC1, SAC3D1, SACK1G, SAMD4B, SAPCD2, SARM1, SBF1, SCAND1, SCARA3, SCRIB, SDC1, SELENOM, SELENON, SELENOO, SERINC2, SERPINE1, SF3A2, SF3B5, SH3BP1, SH3BP2, SH3GL1, SHC1, SIGIRR, SIVA1, SLC10A3, SLC12A9, SLC16A13, SLC19A1, SLC25A1, SLC25A10, SLC25A39, SLC25A6, SLC26A1, SLC29A1, SLC29A4, SLC2A4RG, SLC2A8, SLC30A3, SLC37A2, SLC38A12, SLC38A7, SLC39A3, SLC44A2, SLC45A3, SLC4A2, SLC4A3, SLC52A2, SLC5A4, SLC66A1, SLC66A2, SLC68A1, SLC8B1, SLC9A3, SMARCD2, SMCO4, SMIM1, SMPD4, SNAI1, SNAPC2, SNRNP25, SORBS3, SOX18, SOX8, SPATA2L, SPDYE12, SPDYE3, SPIN1, SPINDOC, SPOCD1, SPRED3, SQSTM1, SRF, SRM, SRPRA, SRRM3, SSNA1, ST6GALNAC4, STIMATE, STK40, SUV39H1, SYDE1, SYNGR2, SYNGR3, SYNGR4, SYT3, TAFA3, TBC1D13, TBL3, TBX2, TCF3, TEDC2, TEX22, TEX261, TFEB, THAP7, THEM6, TIMM50, TIMP3, TK1, TLCD3A, TMED1, TMEM109, TMEM115, TMEM120B, TMEM14C, TMEM150A, TMEM161A, TMEM198, TMEM201, TMEM214, TMEM222, TMEM250, TMEM52, TMEM54, TMEM63C, TMEM86B, TMEM94, TMEM98, TMPRSS5, TMSB4X, TMT1B, TMUB1, TNFSF13, TNFSF9, TNK2, TNS1, TONSL, TP53I11, TP53I13, TPRN, TRABD, TRAF7, TRAPPC14, TRIB3, TRIP10, TRMT61A, TROAP, TSC22D4, TSPAN15, TSPO, TSSK6, TTC7A, TTYH1, TTYH2, TTYH3, TUBA1B, UBE2C, UBE2S, UQCC3, URM1, VARS1, VASN, VGF, VKORC1, VPS37C, VWA1, WASF2, WDR24, WDR62, WTIP, XKR8, XRCC3, XYLT2, YIF1B, YIPF2, YRDC, YY2, ZDHHC12, ZDHHC18, ZDHHC8, ZFP41, ZFPL1, ZMYND19, ZNF358, ZNF408, ZNF469, ZNF513, ZNF524, ZNF581, ZNF710, ZNRD2, ZNRF3

Column: 41556_2024_1439_MOESM27_ESM.xlsx-Extended_Data_Figure_6-Unnamed_17
Genes (230): AAGAB, ABCC2, ACAT2, ACTR2, ADGRG6, AGMO, AKAP6, AKNAD1, AKR1B10, AKT3, AMOT, ANGPT1, ANK2, ANKEF1, ANKRD13A, ANKRD40, ANKRD44, ANO3, AQP3, ARHGAP42, ARHGEF3, ARPC3, ATP13A3, AUH, BCL2A1, BEST3, BIRC3, BMX, BPIFA2, C1orf216, C3AR1, CACUL1, CALCR, CALD1, CAMK4, CASQ1, CASQ2, CASS4, CBX1, CCDC136, CCDC149, CCDC91, CCNYL1, CCPG1, CD200, CEP19, CFDP1, CHRNA1, CHRNA6, CLIP4, COQ7, COX7C, CRYBG1, CUBN, CYP19A1, DCAF8, DCSTAMP, DGAT2L6, DGKI, DNAH9, DNAJC10, DOCK10, DOLK, DUSP4, DYNC2LI1, EIF4E2, EIF4G2, EIF4G3, ENKUR, ENOX1, ENTHD1, EPAS1, EXOC2, F2R, FABP3, FAM163A, FAM234B, FBXL13, FBXL20, FBXW7, FGF14, FIGN, FKBP5, FOLH1, FSIP1, GCNT2, GID4, GJA5, GLCCI1, GNPTAB, GOLGA4, GPD1, GRAP2, GRB14, GRIA3, GRPR, GSAP, H2BC21, HIGD1A, HIVEP2, IFT80, IGF2BP3, IL13RA2, IL1B, IL1R1, IL31RA, IL7R, INPP4B, ITGA10, ITGA6, ITPR1, JPH1, KCNIP2, KCNMA1, KCTD3, KDM3A, KIFAP3, LAMC2, LAT2, LEKR1, LPGAT1, LRG1, LTAP1, LUM, MAP2, MAP2K5, MAP4K4, MAP7D2, MAPRE2, MB, MBOAT1, MET, METAP1D, MFAP3L, MORF4L1, MRPS6, MRPS9, MTUS1, MYBPHL, MYH15, MYO7A, MYOZ2, MYPN, N4BP2, NCALD, NCOA3, NME5, NME7, NPEPPS, NSMCE2, OCRL, OTOGL, PARP8, PDE1C, PEBP1, PEG10, PELI1, PHEX, PIWIL2, PKNOX2, PLCD4, PLEK, PLS1, PNLIPRP3, PPCS, PPP1R14C, PPP1R1C, PPP1R9A, PPP2R5A, PRICKLE2, PRRG4, PRTFDC1, PTBP2, PTPRC, RAB11FIP4, RAB9B, RALBP1, RAPGEF4, RASA1, RFPL4B, RIMS2, RINL, RNF128, RSL24D1, RTN4IP1, SCFD1, SCG2, SCG5, SDC4, SEMA3C, SERTAD2, SETD9, SKA2, SKAP1, SLA, SLC16A6, SLC20A1, SLC2A4, SLCO2B1, SMARCC1, SORL1, SPP1, SRP14, SSPN, ST8SIA4, STN1, STS, SYNPO2L, TFB1M, TGFA, TGFB3, THAP1, TIMP2, TMEM255A, TMEM81, TNC, TNIK, TOX, TRANK1, TRIM31, TRIM51, TRIM6, TRIM67, TRMT10A, TULP3, UGP2, XRCC5, ZBTB37, ZNF365, ZNF512
